Source: Rummagene, which extracts columns of genes from supplementary tables. Genes are given as human symbols even where the study used another organism, and not in the table's order.

Genes (175): IL1R2, SLC38A4, MS4A8, PGAP2, ACVRL1, SLC25A35, MRPL33, TLN1, RERG, FAM194C, FSIP2, DBF4, ATP13A5, ITIH2, IFNG, UGT2A1, GTF2A1, SMIM20, PPP1R36, FANCI, FRMPD2, TBC1D5, TERF2IP, COL3A1, VPREB1, COL17A1, SERTAD3, MEDAG, OR1G1, OR52B4, ZBTB16, GAS2, TEX11, THAP6, TRIM6-TRIM34, PCSK1, STOML3, CXCL8, OR1L4, C1QTNF7, BDNF, ITGAE, STIMATE, PLAGL1, SACK1B, TMEM255B, ACRV1, OR4E2, PXN, SINHCAF, SYK, NR1I2, CELF1, HCRTR2, STMN4, USP6NL, SST, DAPK1, OR5W2, INPP4B, IL1R1, PLEKHG7, MARCHF8, RBMS3, CKMT2, BFSP1, VWA5A, CREB5, LCE1D, GSG1, PLEK, DHFR, RABGAP1L, LRMDA, NDUFA12, TFDP3, NGDN, JAKMIP1, ITPRID2, TRIM6, IL19, IL10, NTNG1, SELE, DDX60L, NPSR1, STAC3, KANK1, EPHA1, SEC16B, PGLYRP3, GDF9, YDJC, CD302, DENND2B, MAOB, LHFPL1, DNAJC6, MOSPD3, CPN1, OR6S1, TAX1BP1, H1-6, PIK3CG, LOXHD1, ESR1, KBTBD12, KRT33A, E2F1, KCTD18, MCMDC2, EVA1A, PLEKHF2, PIEZO2, KCNU1, SOX9, PRPF40A, CORT, MYF6, OR52I2, ROR2, SPATA9, BLK, SAMD14, CD69, FCER1A, MARCHF9, LYPLA2, AAGAB, LRRN1, KCNJ16, PROM1, MYB, COL1A2, LAMA2, KLHL32, NTRK2, NLRC4, MED8, KCNMA1, SLC25A2, CD2, FILIP1, BRME1, BLNK, ELF1, LGSN, AQP9, TP63, NOSTRIN, NTNG2, CA5B, DNAH5, OR8D4, TMEM182, HPGD, ERMN, ITPRID1, NR3C1, CRTAM, FMO1, GJA1, CUL4B, DNAJB11, GPRC5D, LETM1, CDYL, GTPBP8, ADH6, SOX6, SGMS2, INSM1, KCNIP2, FEM1C, TBC1D31
Column: tp201532x5.xlsx-hippocampus_tissues-Unnamed_7
Caption: Click here for additional data file

Genes (200): ASB3, VPREB1, ADH6, IL1R1, NR1I2, SNX33, MARCHF8, LOXHD1, DDX60L, LETM1, PIK3CG, NLRC4, PGLYRP3, ERMN, MS4A8, GJA1, MARCHF9, ITGAE, C1QTNF7, EPHA1, OR8D4, TMEM182, IL1R2, THAP6, SINHCAF, MYB, IFNG, FRMPD2, KCNJ16, ITIH2, KRT33A, ELF1, OR1G1, BDH2, PRPF40A, CDYL, CA5B, LRRN1, ACVRL1, JAKMIP1, YDJC, BDNF, NGDN, CRTAM, COL3A1, PLAGL1, RBMS3, FILIP1, GTF2A1, GSG1, PIEZO2, KCNMA1, DAPK1, NOSTRIN, H1-6, BLK, FAM20A, IL19, TMEM255B, IL1A, CREB5, OR51B5, ACRV1, RERG, CPN1, LGSN, OR6S1, LYPLA2, DBF4, DENND2B, A1CF, STAC3, PROM1, FAM76A, KCNIP2, KCNU1, CORT, KRTAP20-1, CD2, RABGAP1L, SLC25A35, NTNG2, HCRTR2, BLNK, SPATA9, ITPRID2, CD69, OR52B4, TBC1D7, SACK1B, SMIM20, LCE1D, ZNF782, ZBTB16, SEC16B, PLEKHF2, HPGD, KLHL32, LRMDA, COL17A1, PXN, CKMT2, MED8, SYK, PLEK, GDF9, ZNF264, EVA1A, BRME1, TMEM218, FEM1C, SST, SOX9, UGT2A2, CXCR5, MOSPD3, TLN1, MCMDC2, ROR2, VWA5A, NPSR1, KBTBD12, BFSP1, DNAJC6, NDUFA12, FMO1, INPP4B, MAOB, TXNRD3, OR8D2, AAGAB, FAM194C, G6PC2, TCP10L, COL1A2, STMN4, PPP1R36, STOML3, NTNG1, NR3C1, GPRC5D, E2F1, GRIP2, OR1C1, HOXC8, LYN, SCML4, TRIM6, PCSK1, KANK1, TBC1D5, MYF6, USP6NL, FCER1A, TRIM34, ITPRID1, OR5W2, CXCL8, OR52I2, SLC38A4, CD302, DNAJB11, MEDAG, SLC25A2, TP63, FANCI, SGMS2, LHFPL1, TBC1D31, STIMATE, PLEKHG7, SOX6, SELE, KCTD18, TEX11, CELF1, SERTAD3, NTRK2, MRPL33, OR1L4, OR4E2, LAMA2, SAMD14, CENPP, PGAP2, INSM1, PLCL1, TFDP3, TERF2IP, AQP9, TAX1BP1, DHFR, DNAH5, ESR1, IL10, CUL4B, GAS2, ATP13A5, GTPBP8, FSIP2
Column: tp201532x5.xlsx-hippocampus_tissues-Unnamed_8
Caption: Click here for additional data file

Genes (1493): PRR4, PLEK, ACTRT2, FAXDC2, F3, MAD1L1, IHH, TCP11, STX2, CCDC6, POU2AF2, JAML, TDP2, RCOR1, CCDC92, KLF5, INAVA, ITM2C, DNAJB6, TENT5C, TP63, NDUFS2, AGTRAP, HK1, PEX14, TREM2, ZDHHC17, HIVEP1, ZNF516, AGPAT2, ABLIM1, TK2, ORAI2, RIOK1, MYOM2, ATN1, AHRR, CTIF, MYCBP2, RSU1, ANKRD44, PAIP2B, ABLIM2, PRAM1, MTHFD1L, TMEM119, EDEM3, NOTCH4, CARS2, TRAK1, DCAF13, INSYN2A, FOLR3, SLAIN1, CELF2, APC, FUT6, IBA57, FAAP20, RFFL, SS18L2, KIF3C, TBATA, CRABP2, ETFBKMT, GTF2IRD1, TNIK, SH3RF1, GSE1, SPAG1, TRIM35, SOX12, KCNE1, RASGRP2, CDCA4, ZNF474, TOR1A, GRK4, RIN3, NLRP3, TNS3, NUDT1, BOLA3, PEF1, RNF130, APMAP, HIPK3, SVIL, ESD, GOLGA3, BRD1, KCNMB3, CFAP20DC, MSH5, EMC8, GPR62, ZNF827, VWA7, NPC1, TRIM27, GOLT1A, EEA1, TP53BP2, LCN2, TRIB1, SPIRE2, NIT1, PARP1, ICOS, YPEL2, RALB, RAP2A, SRPK2, B3GNT5, EPHB3, CAB39L, CUL3, MAPK8IP3, MOK, SMYD3, POLL, MAZ, SLC38A9, ESM1, FXYD1, RAPGEF4, KAT6B, TBC1D23, SLC38A10, RABAC1, GFI1, SPIDR, PIEZO1, CYP27B1, DACT1, EPN3, SLC29A3, PPT1, STON1-GTF2A1L, PPHLN1, ITPKB, ST3GAL1, KLF3, SLC33A1, PAM, ADAM11, UBE3A, HTRA3, C3AR1, SLC25A29, PTPRE, FOXN2, TBC1D2, ZNF778, MAP3K1, CARM1, S100A8, SPTSSA, PCDHGC5, NDE1, IL15, IREB2, SMIM11, LRP5, CCDC88B, ATG16L2, ARRB2, RPS6KA2, DDB1, STK24, MGAT4A, STC2, WWOX, DOCK9, MARVELD1, SERP2, SFMBT1, HDAC7, IRF2BP2, PSMC5, TSC22D2, JUNB, MESD, UBASH3B, MKNK1, ABCD4, FBXO5, YEATS2, DAPK1, GALNS, PYCR2, PRDM2, HECA, ARHGAP31, FOXO1, IL6R, ARK2N, PRKCA, BHLHE40, MRO, SKI, LY86, CBFA2T3, NFE2, PODNL1, XYLT1, BOC, HDAC4, CLEC2L, LTB4R2, SMIM18, RAB11FIP1, VRK2, ASXL2, ITPRIP, SPATC1, ANKRD13D, GLRX2, TACSTD2, KLLN, TMEM201, PRMT7, UBE2J2, ARHGAP15, SORBS1, D2HGDH, OR2AE1, CLPB, LCK, GP1BA, RNASE1, BLTP3B, KIAA0232, RNASE11, TMEM204, PLXND1, DUSP4, SLC18A2, EIF4G3, KIAA0319L, MAEL, SPOCK2, HAPLN4, TRIO, QTMAN, CAPN2, TP53I11, PTK7, RBM24, DEGS1, CABLES1, MEX3C, ZFHX3, SLC16A4, SPSB1, DOK4, SLC13A3, IL27, TRAPPC9, CBX4, SYTL2, PCTP, CXCL13, SLC39A10, C16orf95, HIBADH, ERI2, FLNB, MS4A3, SCMH1, SLFN12L, PGD, ACTR2, POLD3, GCNT2, PRMT3, SLC39A13, PSME3IP1, FAM53B, OSBPL5, CAPN13, ARL4C, CYB5D2, CYB561A3, BANP, KRT72, SULT1C2, SMARCA4, KLF16, SORBS3, CCPG1, BST1, SLC17A3, MAP3K4, ADTRP, CACNA2D4, SBNO2, ITPR2, BCL2L2, CDH23, PADI4, IL12RB2, RAC1, ADIPOR2, ANKLE2, CPSF4L, ELL2, IFFO1, ID2, CA13, PVALEF, FGGY, DNAJC5, GOLGA5, LAT2, CENPW, WWP1, USP7, RNF14, VPS39, LDHB, NDRG1, S1PR4, CD19, WBP1L, KRT23, HNRNPUL1, SLC2A6, NUCKS1, TSPAN18, GPAM, ZFYVE19, TNFRSF17, SPRED2, TMEM169, ARHGEF7, PDE6A, EGFL7, DENND2B, MAP2, HIPK2, RNASE2, BICDL2, DSE, ABCE1, SERPINE2, TGFBRAP1, POMP, CHMP6, STK35, HDAC11, WDR25, TNIP3, ATP2C2, SLC22A23, PML, TNNI2, ZHX1-C8orf76, KCNE3, ARL11, NRDE2, PYCARD, NEDD4, SOX4, ITGAM, PRSS54, PALD1, ACAP2, KLF7, MED9, NDOR1, GPR25, GNG8, CDH24, ADISSP, NDRG2, FAM78A, GPR21, GAPDH, ENC1, TNRC18, FLOT1, CDYL, ABTB3, EIF4E3, TNFRSF21, ADHFE1, PTPN7, MIIP, RPLP1, INHBB, CYBC1, TDRP, ZNF335, GORASP2, BCAM, BFSP1, PDIA4, CASQ2, PRSS8, DAB1, LIPC, SEPTIN9, ASGR2, PEDS1, SLFN14, TMEM150B, IFIT3, SAMD4A, B3GNT9, PRKCZ, ENTREP1, SLC22A12, ENTPD1, ZNF750, MDFIC, DAPK2, RNASE10, HPSE, NOTUM, TVP23A, CLEC12A, RBM23, TNFRSF8, CMIP, RILPL1, NANS, SUPT16H, PNRC1, APEX1, SP3, RTN3, RPTOR, LRTM2, XDH, CNKSR3, SGMS2, SLC23A1, CEBPE, AMACR, NLRC3, INPPL1, VGLL4, SH3BP4, USP39, PITPNA, TMEM63A, PGAM1, LMAN2L, SLC9A1, SEC14L1, SLC12A7, CRY2, AQP9, MYOT, RHOU, NAT10, IPO5, MGAT5, IGFBP5, GSDMC, AFF1, MFSD2A, ZMIZ1, SORCS3, STK11IP, CWC27, GALR3, SLC36A3, PTCH2, BLK, AVPI1, H6PD, GPX3, GNL1, SEMA3A, CYRIA, PDE11A, LTBP1, GGA3, SLC22A15, POLB, ZNF436, LRRC32, F2RL2, ARHGEF3, NARF, NAALADL2, EPC1, AP1B1, TENT5A, MYLK2, KIF7, UGP2, RNF145, ZNF556, ANXA1, ERCC3, CCN1, FAM43A, P2RY2, MAST3, CD72, HELT, KIF13B, OLR1, RAP2B, VCL, FILIP1L, MYO18A, ADA, SRGAP3, PLN, TRMO, SMIM20, TCF12, ITGAE, GAL3ST2, TMEM235, NISCH, IQGAP3, F12, ZFHX2, XPNPEP1, DHCR24, TRIM26, TSNARE1, CCNY, KIF21B, CYP19A1, CPM, RDX, PMEPA1, LGMN, UBASH3A, OLFM4, PYGM, PLD1, FDX1, ARHGAP27, COL18A1, KCTD6, UBAC1, RALGAPA2, JAM3, LPO, UBE2W, TMCC1, POU5F1B, TMEM121, CX3CL1, PNPLA2, RCBTB2, ADAM30, IFI30, MYOZ1, SEMA3D, STRA6, ANO7, SP6, NLRC4, EBPL, ATXN7, FASLG, NEIL2, PRSS55, ATP6V1E2, PTH2, RGS10, HLA-DMB, SERPINB2, TCF7L2, SF3B1, UNKL, SETD1B, MAP3K20, LSM7, EDN2, A4GNT, AGXT, NUDT16L1, ZBTB7B, ANKDD1A, CD81, NHLH2, LTA, PILRA, TRPC4AP, ATG7, GJB2, ZSCAN10, WLS, ACAT1, SNED1, FAM216B, SLC46A3, DRC9, HNRNPF, OSCP1, NSMCE3, SERPINB1, LURAP1, ATG16L1, DSG2, RASA3, ZNF775, CATIP, PCMTD1, NRXN1, PLEC, CDV3, SHC1, IGFBP6, QTGAL, VOPP1, MATK, RCC2, AGER, CELSR1, SLC36A1, LANCL1, SLC9D1, CHIT1, C12orf71, KLHDC7B, RPL27A, B4GALT5, KLHDC4, C11orf42, SLC16A3, PPP1R18, AHCYL1, NUP93, TUFT1, SEC24D, CHIC2, DARS1, RAI1, ZFP36L2, RPN1, RREB1, SLC45A4, TAF1B, CD63, TEKTIP1, NFIC, PIK3R5, NFIL3, SERPINE3, NFKBIA, ATP5F1A, FRY, TCF7, RIC8B, PGR, ADPRHL1, DYRK4, DISC1, ERGIC1, NACC2, HAAO, NANOG, TTYH3, COPS2, MAB21L2, LMAN2, TERF2, HRH4, PDE9A, BACE1, WDFY4, ADCY7, EFHB, MIDEAS, CHD5, CXCL10, SLC4A11, DEPP1, ATXN1, LSP1, PTP4A2, DAAM1, NPR3, NTAN1, EPN1, PLIN4, PRKAR1B, KLHL3, ZC3H12C, ZMYM1, CLIP2, ADGRF5, NEURL2, LRRC8B, MPO, KLF12, SLC11A1, CCR9, SPRY4, FAM76B, IPCEF1, ETS2, ALDH4A1, FNDC3B, CYBRD1, FOXN3, ERICH1, TLR4, ABCC2, EP400, DCLK3, EPHA2, BRD4, COQ8A, FAM107B, PDE4D, SH3TC1, ALPK1, HDLBP, BRD2, RERE, MXI1, PTCRA, MAML1, PLPP3, FHIP2A, CORO1C, PHLDB2, NRGN, PLAUR, ECRG4, CDC42BPG, METTL22, VCAN, CLEC7A, ARMC12, UAP1, RB1, MMAA, PLCL2, PRDM11, CECR2, GNLY, P2RX1, ABHD12B, ARPP19, FBRSL1, LRMDA, KLF2, CSTPP1, CSRNP1, SPARC, CD36, LRIG1, CHMP4B, VPS28, LTB, SHISA2, HSPBAP1, TNIP2, TANC2, UGGT1, SFTPD, RSAD2, AIFM2, ANK1, CFAP53, CEP72, CTSG, TRIM62, CD83, SQOR, GOLGB1, CUEDC1, PLVAP, CCDC126, PRDX5, C6orf136, HLA-DPA1, TARM1, RGL2, NOX3, SORL1, CEACAM3, TTC8, CSGALNACT1, JARID2, CXCR6, NFATC1, MS4A6A, SLC45A1, FOXB1, ACSF2, PGPEP1L, SEC61A1, MOB4, CFAP20, MYBPHL, INPP5D, ETV5, AEN, MAD2L1, TRIM6-TRIM34, CHKA, UXS1, IPO9, PARL, RUFY3, RGS12, PDE6H, TTLL4, CHST11, CIBAR2, EML6, PFDN1, IL4R, RNF19A, MED21, NBEA, ME3, SERPINI2, KXD1, VPS18, IL22, ATP6V0A2, FUT4, TBC1D1, NCOR2, AUTS2, RASA2, TEKT2, PITPNM3, FCER1G, UEVLD, COL25A1, DESI2, ARPC2, CD22, LDLRAD4, CCR7, AMPD3, GOLGA7, LYL1, PHLPP1, OIT3, MEIS1, CD200, PTGES3L-AARSD1, LGR4, CTBP2, ABCF3, ARG1, ANXA6, ZHX2, CCDC71L, CHI3L1, CCND1, GLI2, GSG1, FSD2, PRDM1, MSR1, AXDND1, EFR3A, COL23A1, SRF, VPS13D, RIN2, SLC8A1, CLRN1, SLC7A8, SYNE3, CTXN3, ZAP70, NR1I2, MGST2, PRSS57, WIPI1, DHRS9, KHDRBS3, CAST, LTBR, ABR, ATP5MF, S100A7A, GJA10, THADA, SYNPO2L, COPG1, S100A9, MISO1, TMEM37, WDR46, MEST, LPP, GGT5, CYP7B1, STK38L, ZNF280D, FAM131A, SCN1A, AFDN, PACS2, DUSP6, SLC15A4, BOD1, SH3BP5L, GET4, PLTP, WNT5B, FTH1, CERS6, CORO6, USP12, PAK1, KLHL8, RGMA, GATD3, CAPSL, PXK, PPP1R27, VAMP4, ABCB10, ZFR, CCDC102A, DAD1, PRKAG2, RNF144B, SLC51A, ACTR3C, RAB11FIP3, AMOTL1, MS4A1, FUBP1, MS4A7, TRNT1, KIAA1217, DOK1, ETS1, CPNE5, RHBG, KBTBD6, EEPD1, FBLN2, ABTB1, MCCC1, PIK3R1, CLCF1, HECTD4, SLC39A11, AMN1, PLXNB2, TGOLN2, ITGB1, CCNH, CTSD, SPDEF, FGD2, PLEKHG7, APP, DOCK2, MARCHF8, TRPM2, NCKAP5L, PSEN2, PARVG, CYP2B6, MUTYH, FGR, ZNF148, CSTA, RTN4, MMD, PTPN9, LIPF, HCAR3, CDKAL1, CSF3R, MANF, PDF, IL5RA, BTBD9, RPL31, SIK3, HMGXB4, ABHD16B, N4BP2L1, PPM1H, CYP2W1, CSF3, UBA3, ATF7IP, IRF5, JDP2, QTRT1, MEF2D, IRAG1, NOCT, ZFP36L1, GP9, C10orf105, SMG6, ZSCAN25, CREB3L1, KBTBD11, UBE2L6, WASF1, HIRIP3, CYB561D1, TMEM120B, AGAP2, AKAP1, CLEC9A, BRF1, STK39, CCDC25, MARCHF1, SIRT5, FAR2, BRI3, BMP10, SGK1, BCL10, CUL1, NDUFAF8, CSF1, SYNE1, ZBTB16, CASS4, PTTG1IP, AP3M2, ACTBL2, NTHL1, UVSSA, PTS, HEG1, CD40, SGPP1, FZD9, CLEC5A, TIMELESS, KDM4A, FAM47E, RUNX3, KAZN, NOD1, PIWIL2, FAM107A, PCSK1, LPIN1, PHETA1, SPMIP3, THYN1, KLF6, TMT1A, MXD4, LDAF1, ALPP, AOAH, SNRK, DYNC1H1, TMEM45B, PCK2, TRIM39-RPP21, CCDC93, RUFY4, PRICKLE2, HGFAC, SETD7, RAB7A, HOXA9, NECTIN4, ACAD8, MXD3, ATP6V1C1, LMO2, NFRKB, RAD23A, PHACTR2, PPM1B, LRRC75B, FYCO1, FAM193B, BCL11A, TFDP1, NAMPT, ARID1B, GRAMD1B, MAEA, THUMPD2, LNPEP, OXNAD1, CCIN, MAP10, AMOTL2, NRROS, SEL1L, PRNP, AMZ1, CYFIP2, ATRAID, MAFG, SULT6B1, CYP27C1, UBTD1, ARL2BP, CCL17, WDR20, ACTN1, CALR, SOCS1, WDR45B, HOXA5, VPS37B, AGRP, CCND2, HAL, RPS6KA1, NDUFB7, SMIM15, SH3RF2, TMCO5A, CEACAM8, DHODH, XPO4, MYT1L, EIF4EBP1, SHOC1, NID1, CLEC4A, CHRAC1, CCRL2, POLE, RGS3, XAB2, KLHL21, OR10P1, TMEM81, ERLN, CCR6, SRRD, FAM50B, OSBPL1A, MARCHF3, LIG1, KRCC1, LAMC1, DNMBP, INSYN2B, KCNJ15, FBP1, NLK, RBM19, ADSS2, CTSZ, PKP2, DVL3, NEK7, TSTD1, PTPRJ, GLOD4, SKAP2, PIGY, RAB40C, TP53INP2, LTK, ARNT2, C1orf216, PEMT, UTRN, RAB38, JCAD, PAQR8, PPA2, ENTHD1, IL7R, DCAF4L1, POU2F1, MCU, NEK6, ARHGAP25, PIK3C2B, ARTN, WIPF1, PTX4, PROK1, SEC23B, ACP6, DYNAP, MAP7, FOXP1, IL18BP, ZDHHC19, ATP6V0D1, CHML, EXOSC3, IRX3, IRF8, MROH6, IFNGR2, RFK, RIMKLB, ETNK1, MAP4K2, DGKZ, PRTN3, CD44, AKNA, EDARADD, ATF1, ASTE1, FAM174A, SP1, SEC13, AMIGO3, AMIGO2, CD6, PPIF, EFCC1, FYB1, UBE2E3, BCL11B, ATP11B, LRRN3, LEF1, LY6G5C, PPP3CC, POLQ, COL28A1, ZBTB34, GSDMD, BRPF1, FABP5, SMARCB1, STX1B, RAPSN, DDIT4, LBH, STON2, AIF1, TACC1, AHCY, VIM, CDA, DNAH17, MIER2, GOLGA4, INTS10, P4HB, CX3CR1, ST8SIA2, HDGF, DNAJB12, TRPV1, DENND3, HCN4, GALNT1, SSX2IP, MBNL2, TTC7B, KANSL2, PREP, GPD2, CHST15, DTNBP1, NDEL1, EXOC8, FOXK1, SAT2, SCARF1, FGD4, ADAMTS3, CTTN, VASH1, RABGAP1L, CAPG, DAPP1, OR2B11, STK40, TESPA1, ILDR1, ERI1, PGLYRP4, TRNP1, NFATC3, LILRB4, USP36, STARD6, RAB31, PSD2, PRR15, SUMO3, GMPS, TMEM52B, RALBP1, IL1R2, CD7, DUSP10, IER5, KLF11, FLI1, PROC, C4BPA, IQCN, TC2N, SPRING1, BCAT1, EEIG2, SRSF5, HSP90AB1, HRH1, CD2, LYSMD1, XPO6, KCNK7, APOA1, DNMT3B, FCER2, UACA, MPZL1, PANX1, EPS15, KLHL31, GALNT3, MNT, CD79B, CRNKL1, IFIT1B, CACNG1, KCNG2, URB2, UPF3A, SLC27A3, TUBA1B, LAPTM4A, MSRB1, ZDHHC16, CAMP, BMP1, TIMP2, TGM4, ULK4, MEFV, BLTP3A, PAQR5, LRRC17, ANKRD53, MAP3K6, N4BP1, TYROBP, C1orf198, ZNF438, ANGPT1, MGST1, CSF1R, TMEM222, PLCH1, MSRB3, SLC7A5, LIPM, SPATA31G1, GCSAM, GATB, LGALS12, ARL4A, NADSYN1, PRKCD, DRGX, YPEL5, HNRNPH1, LMNB2, DMRTB1, ZCCHC24, SRGAP1, SLC44A2, AK2, CD8A, AHDC1, ARSB, IFFO2, CPO, CYB5R2, FCHSD2, ST3GAL3, ITSN1, SLC22A11, RUNX2, XRN2, C3orf52, PDE2A, BLCAP, HDC, TNRC6C, SLPI, IRAK3, CHSY1, CERK, GPX5, GYPA, AGO2, CHRNA3, CUX1, TMEM177, NDST2, DTWD1, DAZL, NRP2, DNAAF10, CLASP1, AP2A1, ZFAND2A, CRYZ, SYNE2, BNIP3L, CDC40, VDAC1, ALAS1, MCF2L, OCLN, RNF217, EDN1, CSPP1, PNKD, KDM4B, HOXA7, OR4E2, SEMA4B, BLVRA, XXYLT1, SRGN, SZRD1, CRAMP1, SLC19A1, C16orf78, BPIFB4, GHRL, ANTXR1, SLC37A1, ADGRG1, FDX2, ITGB1BP1, SGO2, EFNA5, KIAA0513, CLN8, HDAC9, ANKRD46, RAB20, RAPGEF3, CD9, SIK1, ELANE, TTLL10, DEPDC7, IQSEC1, UTS2R, TMA16, HRH2, MTG2, SEPTIN4, SERTAD3, SERPINH1, ARHGAP1, IRS2, MAGEF1, ZNF200, PER3, KDM6B, CHST12, SPI1, ABHD14A-ACY1, NXF1, MAB21L3, NDST1, CD5L, RLBP1, DNAJC12, CDH1, AVIL, DNAH5, LAMA3, LANCL2, SMOC1, TOP1MT, SLC6A3, NRF1, BAG3, MB21D2, GAS7, TEX2, HHIPL2, TANK, IL1R1
Column: tp201532x3.xlsx-cord_blood_T_cells_q_0_1-Unnamed_9
Caption: Click here for additional data file

Genes (1677): PACS2, CHRAC1, PRICKLE2, BCL11A, IFFO2, HTR1F, CDC42BPG, PER3, GALNT3, PRTN3, WNT9A, CHST12, RUNX2, EEPD1, AP1B1, RABAC1, BMS1, ARHGAP27, BMP10, C11orf42, STK40, PLEC, ABLIM1, LDHB, XPO6, TEKTIP1, DNAJB6, EPHA2, SPIRE2, PDF, HLA-DMB, SHOC1, CSF1R, TMEM177, B4GALT5, RAB44, TNIP2, SPARC, IL1R1, CEACAM3, CXCL13, KBTBD11, ME2, GALR3, HOXB2, FAM43A, TBC1D1, GNAI3, ATP6V0D1, TIMELESS, KLHL5, PYCR2, TRAPPC9, GLI2, RHOU, USP39, TRIM35, UBE2N, KAT6B, BMP1, TBATA, PTS, MPZL3, NOTCH4, IL7R, EXOC8, NXF1, DESI2, RERE, MPZL1, KCNJ15, PTP4A2, FAM107B, SRRD, ZNF827, LTK, RGMA, PML, OIT3, PPP1R27, IL6R, INSYN2B, NDUFAF8, SLC16A4, CHST11, CMIP, OSBPL5, ST3GAL3, CRABP2, LY86, LCN2, GPD2, NHLH2, TNFRSF21, CCNH, MGST1, CCND1, GOLGA4, ID2, PDE4D, CXCR5, CCDC92, ENTREP1, LMAN2L, NPR3, EIF4G3, RAPGEF4, NOTUM, SOX12, NFKBIA, LRRC17, MSH5, TMCO5A, FAR2, DAB1, TMEM204, PRKCA, CCR4, XXYLT1, AHCYL1, PPIF, LIPC, SFMBT1, DMRTB1, RREB1, SPSB1, VGLL4, QPRT, WNT5B, TARM1, BOD1, LGMN, PSD2, EGFL7, EEA1, BLTP3A, LMNB2, BANP, SLC38A9, RNF144B, CDC40, SEC23B, KLF16, TMEM18, SLC37A1, CLEC2L, PSME3IP1, MCF2L, RGS3, SH3TC2, BCAT1, MED9, MRPS23, IFIT3, XPNPEP1, TRIM26, DYNC1H1, ELMO1, FGGY, IGFBP6, DCP1A, WNT4, CXCR6, VPS18, ANXA6, PKP2, PIK3CB, FUT4, DSG2, FBXO5, DAPK2, C1orf198, IQCN, UBAC1, IPCEF1, ETV6, LSP1, TMEM201, MYOM2, TMT1A, LAIR1, PSMC5, RNASE4, SLC35E3, LURAP1, LTBP1, CYP27B1, ARHGAP31, STX1B, IL1R2, CAST, MSR1, PCTP, NFATC3, STAR, KLF3, LRRC32, EHF, IRF2BP2, TNFAIP8, IFNGR2, MMAA, POU3F3, TMEM242, WDR46, OR10P1, ADHFE1, SMARCA4, TK2, LEF1, CHN2, JAM3, MYLK2, XRN2, CACNA2D4, PLPP3, CHKA, LRMDA, FDX2, AOAH, ANGPT1, FAAP20, DDB1, ULK4, SCARF1, TYROBP, CYFIP2, KCNK12, HIBADH, TNFRSF8, TMEM81, BHLHE40, IL22, PGAM1, SLC16A3, NDST2, DYRK4, ACAP2, SLF1, DNMBP, FOXK1, SMYD3, CD2, TRPC4AP, MEF2D, UTRN, C16orf95, IL27, SLC29A3, NFRKB, DAD1, CXCL10, FOXB1, PIK3C2B, LRP5, COQ8A, PRSS8, AXDND1, COPS2, QTMAN, NADSYN1, UNKL, MDFIC, TNS3, PODNL1, ERCC3, SLC7A8, LNPEP, IDH2, FCER2, AHCY, IGFBP5, NUCKS1, BRD4, ADPRHL1, GATB, ANKRD44, HEG1, IRS2, SLC19A1, BCL9L, RNASE11, CHIT1, RAC1, PRR4, KRT23, SYNPO2L, USP7, SLC6A3, TRNT1, EXOSC3, OR2B11, KCNE3, SLC23A1, CASS4, CDYL, ZNF750, S100A8, ZDHHC17, ZNF200, ESM1, PTCRA, PDE2A, UAP1, UBTD1, BFSP1, RGS10, OXNAD1, HAAO, FER1L5, RGS12, TNRC6C, PARL, NRXN1, IBA57, TNFSF13B, OCLN, AFDN, VPS13D, MROH6, MAB21L2, CARS2, SRGAP1, SLC38A10, EMC8, PDE11A, DCLK3, CD40, TMEM154, HIVEP1, CNDP2, OLFM4, LPP, PTX4, SALL3, NCOR2, SYTL2, NDOR1, C10orf105, TACC1, EDEM3, NEDD4, ADAM11, SS18L2, LPIN1, SAT2, SH3BP5L, NACC2, MISO1, MMD, ARHGAP15, SPRED2, SLC39A13, PSMC6, ECRG4, NUCB2, RALBP1, BLCAP, MNT, ORAI2, KCNK7, JAML, SLC33A1, ARSB, ISG20, STC2, ABTB3, KDM6B, TRIM62, RRAGC, EPS15, WBP1L, PIGY, NECTIN3, SNED1, SIK3, TRIO, UGP2, MAP7, SEC24D, SGPP1, XPO4, LILRB4, LRRC75B, ELL2, SPI1, RIOK1, GP1BA, SORBS1, PTPRJ, RUFY3, PHF14, PROC, CCN1, VPS28, RNF217, AUTS2, VOPP1, DEPP1, HPSE, GFOD1, SGK1, KLF11, IQGAP3, BOC, PDE9A, MAB21L3, ST3GAL1, ITSN1, ERICH1, MAP4K2, FABP5, SLC45A1, DCAF13, LRIG1, FOLR3, ETV5, TANC2, ZSCAN12, CFAP53, POMP, KLLN, NIT1, ARTN, RDX, CDV3, RAPGEF3, HDAC7, ZFAND2A, SETD7, CACNG1, ARHGAP1, SFTPD, PPP3CC, PNKD, OSBPL1A, MAP2K6, FGD4, RRP8, FLI1, MAP3K20, S100A9, RABGAP1L, ESD, ARL2BP, VPS37B, FAM216B, PEMT, UBASH3B, MXD3, MARCHF8, UVSSA, INTS10, IRF5, GCSAM, FAM78A, CDH1, SKI, RCBTB2, POU5F1B, ADAMTS3, SERPINH1, IQSEC1, PRR15, LTB4R2, ZNF500, INHBA, MAP3K4, PNRC1, COL25A1, TLR4, GORASP2, LIPM, FYCO1, HLX, NEK6, COL28A1, CEACAM8, IREB2, HGFAC, DCAF4L1, HDAC11, GGT5, SULT1C2, HDAC4, HRH1, ERLN, ZNF280D, C4BPA, COX19, PTTG1IP, RHOQ, ZFP36L2, TUBA1B, GET4, ZMYM1, SLC15A4, ABHD16B, PRSS54, CASQ2, MAST3, DOCK5, OR4E2, ART4, ABLIM2, KIAA0232, EFCC1, PLCL2, AHRR, FZD9, NDUFB7, ANKRD22, ATP6V0A2, ABCF3, CHMP6, MLLT1, KLHL8, PLXNB2, RALGAPA2, PEX14, CDCA4, FNDC3B, RIN2, ETFBKMT, PEDS1, PEF1, EFNA5, TEX2, DAPK1, CD81, PDE6A, CUX1, ZFHX3, ALAS1, TTC19, ATRAID, POLE, APP, VIM, YPEL2, CCDC102A, SQOR, FTH1, CDH23, CD8A, NUDT3, PCMTD1, FOXO1, ALDH4A1, SZRD1, RNF14, EEIG2, LAMA3, HMGXB4, ST8SIA2, KDM4B, ITPR2, MRO, ZMIZ1, GPX5, ZNF556, DNAJC5, HTRA3, ATN1, TTYH3, LCK, MAZ, PMS2, PROCA1, CELF2, MTG2, NUP93, FCER1G, NDE1, SLC45A4, GSDMC, SLC4A11, TRPV1, AEBP2, PPT1, DEPDC7, TNRC18, KXD1, ATG7, NOCT, GALNS, GAS7, CSF3, ZNF703, SGMS2, SPATA31G1, ITGB1, CYP19A1, SRPK2, TMEM37, FRY, CFAP97D1, SLC22A15, TFDP1, ZNF844, ATP5MF, DOCK9, CREB1, FAM174A, NOD1, SLPI, INPPL1, KLF5, SEMA4B, KLHDC4, RAB20, DENND3, CSF1, BRI3, IPO9, PLIN4, B3GNT5, ACTR3, USP12, EFR3B, OLR1, F2RL2, COPG1, ARPP19, BPIFB4, ARL5C, ARL11, RFLNA, HNRNPUL1, GLRX2, EBPL, DUSP4, MARCHF1, CECR2, KIF7, PYCARD, ZC3H12C, SPTSSA, RHBG, TMEM121, PLXND1, ZHX2, CBFA2T3, GPR62, STX11, IHH, RBM23, CUL1, SLC22A12, EIF4E3, AGPAT2, KLHL3, TMEM63A, DAAM1, SMG6, IL15, GRK4, ATXN7, MS4A6A, TTLL4, YEATS2, BCL2L2, ACTN4, PRKCZ, LIMD1, DAZL, TRPM2, PPM1B, TSTD1, UXS1, HIRIP3, MYT1L, UBE2J2, RSU1, SAMD4A, GSDMD, ZNF335, MEIS1, HDC, TBC1D23, SEC14L1, CYP2W1, GLOD4, POU2AF2, NFIL3, ITGAM, CDA, HSP90AB1, THYN1, SERPINI2, CYP3A43, HDAC9, ZFYVE19, AFF1, UGGT1, ADCY7, FASLG, KBTBD6, SLC12A7, EIF4EBP1, PITPNA, CBX4, KLF6, KDM4A, ETNK1, FAM76B, MIDEAS, GP9, MATK, ARK2N, PSEN2, GCLM, SORL1, PILRB, SKAP2, CX3CR1, SHISA2, ZDHHC16, ANKDD1A, USP36, SLC9D1, CTSG, RALB, KCTD6, ERI2, SERTAD3, DSE, ABCB10, S100P, ATP6V1E2, H3C11, S1PR4, RPN1, TDP2, NSMCE3, NPC1, MYCBP2, FBRSL1, KLF7, NRF1, MARCKS, GPAM, VCAN, SLC13A3, RBM19, RBM24, COL18A1, PPA2, ZBTB7B, RIC8B, LTBR, HCAR3, AARSD1, SMIM15, DNAJB12, HSPA4L, CYCS, CARM1, PRXL2C, PDIA4, SRGN, SLC2A5, SCN1A, MCCC1, LASP1NB, AKAP1, PHLPP1, LAPTM4A, PDE6H, CD83, BCAM, CRY2, SCMH1, LRRN3, GOLGA7, TENT5A, LGALS12, TSNARE1, KLHL21, CSPP1, CLNK, SEPTIN4, RAB7A, PXK, F12, MEF2B, SBNO2, KLHDC7B, IRAG1, KIF21B, SPOCK2, XDH, SCN8A, PCYT2, FAM53B, RAB31, ITPKB, BAG3, GCA, NFATC1, AMACR, SLC7A6OS, ATF7IP, MAEA, CD22, LDLRAD4, TDRP, AMOTL1, LPO, TMCC1, ARRB2, SORBS3, UBASH3A, TMEM45B, AIFM2, RLBP1, TP53INP2, TERF2, AP2A1, SULT6B1, JUNB, ENTHD1, CAPN13, MGAT5, AKNA, SHC1, RASA3, NRGN, TRMO, DEGS1, NCOA2, CLEC9A, MSRB1, SMIM18, APMAP, IL12RB2, AMIGO3, SP1, COL23A1, PANX1, CTSD, PAQR8, CSRNP1, ITGAE, KIAA0319L, MAD1L1, FSD2, CD1D, MKNK1, CYB561A3, ATP5F1A, DVL3, ANK1, ASXL2, GATD3, RILPL1, EP400, RAB11FIP1, CCDC93, ZCCHC8, AMN1, ANKLE2, MAP10, NFIC, PVALEF, MEFV, FAXDC2, CX3CL1, TANK, PAK1, MBNL2, NBEA, SLC46A3, GHRL, SLC7A5, NEIL2, HCN4, TMEM273, CCR6, AMPD3, SEC13, TMEM150B, VPS39, ARL4C, LRTM2, HIPK3, ATP11B, KAZN, RAPSN, MOK, UBA3, VDAC1, CCNY, C12orf71, ACSF2, ACTRT2, GALNT1, ADAM30, GNL1, KCNMB3, PCK2, STX2, MOB4, RB1, UPF3A, EFR3A, CD19, CLRN1, BST1, RSAD2, KLF12, TC2N, ITPRIP, ZNF518A, JCAD, STARD5, DUSP6, CAPG, PLEK, TRIM34, PRAG1, CAPSL, ATP2C2, RCOR1, MFSD2A, CUEDC1, SC5D, SMIM11, MIER2, CD7, CCDC88B, TNFRSF9, INSYN2A, SYNE3, SLC36A1, GOLGB1, SPIDR, FHIP2A, PIK3R1, EDN1, CHST15, TUFT1, NEURL2, ZFP36L1, KIAA0513, KCNG2, ACTN1, PHLDB2, HAPLN4, MAFG, ZNF438, RNF130, FXYD1, ENC1, CLN8, TMEM235, RPAP3, PLAUR, PILRA, PREP, TOP1MT, LYL1, CA13, AIF1, SLC39A11, LYRM9, SGO2, NDRG1, CCDC126, NUDT1, TCF7L2, SLC9A1, RCC2, C16orf82, ME3, UBE2L6, MAN1C1, AVPI1, INAVA, MUTYH, TCP11, CLCF1, RPS6KA1, SOX4, ACAT1, PLVAP, PLN, CCDC106, SLC22A11, CNKSR3, A4GNT, KLHL31, NAALADL2, PYGM, THUMPD2, UACA, CTTN, RAP2A, GSE1, ZNF775, CUL3, NOX3, SIRT5, MAML1, CLEC12A, LINGO4, PRNP, AMIGO2, SIK1, FAM20C, CD6, GOLGA3, FAM163B, NDRG2, GPR25, ALPP, CSTPP1, HELT, PARP1, APC, MARCHF3, FLNB, PIK3R5, TOR1A, FCMR, IRX3, FDX1, C3AR1, GMPS, CYP2B6, GOLGA5, VASH1, MSANTD3, SEL1L, TTLL10, WWP1, AGTRAP, ARMC12, RUNX3, DUSP10, HDGF, CFAP20DC, GJA10, SERPINE2, SEMA3A, ACY1, PMEPA1, CHRNA3, CTSZ, PAQR5, FGD2, FBLN2, NARF, SPRING1, RNF19A, MXI1, MS4A3, UVRAG, CYBC1, RTN4, GPX3, ARHGAP25, NAMPT, DYRK2, AP5Z1, PGD, ATXN1, MYOZ1, TRIM38, ETS2, CYP27C1, N4BP1, HNRNPH1, SERPINB2, CD79B, STX10, MCU, DLEU7, AGER, NR1I2, WDFY4, TGM4, GNG8, CD9, HECA, MEX3C, KLRG1, FAM50B, PNPLA2, OR2AE1, HK1, BRF1, CNIH4, FAM107A, CLPB, EML6, PPP1R18, MTHFD1L, APOA1, IPO5, SERPINB1, WDR45B, CCPG1, PROK1, POLD3, CLEC4A, ADGRF5, MPO, AGAP2, AP3S1, SMARCB1, HOXA9, SSX2IP, ADAT1, ANKRD13D, FAM193B, MXD4, CYB561D1, SLC25A29, PRKAR1B, DNMT3B, OSCP1, UEVLD, VAMP4, NTHL1, HMGN2, PTEN, STK39, IFI44L, WWOX, TTC36, ZNF474, H6PD, P2RY2, LAT2, AMOTL2, PIEZO1, CXXC5, CCDC25, GFI1, MAGEF1, CEBPE, DOK4, DOK1, LAMC1, TREM2, CMBL, WIPI1, MYBPHL, LYSMD1, ANO7, RGL2, KIAA1217, RNF145, SP3, TRIM39-RPP21, NANS, ARID1B, ACACA, TTC8, NDST1, SFT2D2, ANXA1, CABLES1, PLEKHG7, STK35, BRPF1, ZAP70, CCIN, HRH2, PTPRE, TGOLN2, ARL14EPL, NLRP3, FAM131A, ACP6, ZBTB47, SKOR1, KIF2A, CPNE5, P4HB, DPH5, GGA3, RFK, PRMT3, SH3BP4, TNIP3, RIN3, NRROS, RTN3, MEST, EDN2, SPMIP3, CORO1C, STK11IP, APOC2, TP63, ACTR3C, SRSF5, SYNE1, JARID2, RPTOR, ZSCAN25, ADGRG1, AMZ1, PAIP2B, SEPTIN9, RASL10B, KIN, ABCD4, STRA6, PALD1, CLIP2, CPO, F3, CERS6, NANOG, CELSR1, SLC51A, PTH2, LRRC8B, TNFRSF17, ATP6V1C1, CRAMP1, HIPK2, RPLP1, CERK, NDEL1, BCL10, SPDEF, KSR1, POLB, AP3M2, MESD, STK24, ARNT2, SORCS3, KLF2, ANKRD53, YPEL5, GYPA, PGPEP1L, CHI3L1, APEX1, SERP2, VWA7, CRYZ, MAP3K6, PADI4, TMBIM4, GAPDH, SVIL, FUBP1, CD44, ZFR, CREB3L1, DNAH17, PFDN1, ERGIC1, POU2F1, STON1-GTF2A1L, DHODH, KRT72, MARVELD1, MB21D2, SPATC1, KANSL2, STK38L, SEC61A1, MGST2, SOCS1, TMEM120B, TMEM52B, NDUFAF3, CHD5, SERPINB10, METTL22, CD72, GPLD1, ATG16L1, TBC1D2, MOB2, FOXP1, BLTP3B, ITGB1BP1, ATF1, RPL27A, HNRNPF, DOCK2, ALDH3B1, RNASE1, GCNT2, CAPN2, QTRT1, SNX21, ABCE1, DNAH5, NRP2, SLAIN1, PRKAG2, TIFAB, TENT5C, ARL4A, SRF, CCDC6, CLEC5A, CPM, TMEM169, SMOC1, SF3B1, PTGR3, PTK7, SLC36A3, URB2, AHDC1, DENND2B, NCKAP5L, NFE2, ANKRD33B, ADTRP, MSRB3, WASF1, BOLA3, NDUFS2, CHIC2, WIPF1, RNASE10, RNASE2, UBE2E3, TSC22D2, ABHD5, BICDL2, ASGR2, ZNF689, DNAAF10, TMEM222, IL5RA, CWC27, CTBP2, CYBRD1, DARS1, ACTR2, CENPP, UTS2R, SLC17A3, LTA, PRDM2, CYB5R2, RAB38, ZCCHC24, PAM, RASA2, ICOS, PRDX5, PITPNM3, ARHGEF3, ZBTB34, LBH, PRSS57, THADA, FAM47E, HECTD4, LYPD8, FYB1, SH3RF1, IFIT1B, INHBB, TMA16, BLVRA, KHDRBS3, PPM1H, STON2, ZNF516, TIMP2, TRIB1, KCNE1, FBP1, CD5L, PGR, FCHSD2, CRNKL1, PGLYRP4, CALR, NAT10, ENTPD1, TVP23A, ABCC2, TSPAN18, WDR25, C1orf216, CFAP20, CDRT15, CYRIA, SLC11A1, CATIP, LANCL2, FILIP1L, RAP2B, DGKZ, CCR9, HEYL, FGR, POLQ, IRAK3, PGLYRP1, AEN, PLTP, PLD1, NRDE2, CDH24, CEP72, ARHGEF7, IFI30, BLK, SNRK, NEK7, KIF13B, WLS, SUMO3, LSM7, EFHB, P2RX1, IER5, IL4R, SUPT16H, TCF7, ERI1, LDAF1, MAP3K1, ADA, PTPN7, DHRS9, PRMT7, ENAH, RUFY4, CHML, EPHB3, ACSL3, SLC10A1, RAB40C, SLC44A1, EPC1, AK2, ACAD8, SLFN14, FOXN3, STARD6, BCL11B, ACTBL2, POLL, DAPP1, HHIPL2, CSGALNACT1, CAB39L, PHACTR2, MAML3, CCL17, SH3RF2, TAF1B, SYNE2, PRSS55, GPR21, SCO2, S100A7A, CORO6, HLA-DPA1, KRCC1, ILDR1, PTCH2, ASB6, QTGAL, MYOT, XYLT1, IFFO1, ANKRD46, CYB5D2, PHETA1, N4BP2L1, TRNP1, NUDT16L1, HSPBAP1, PLCH1, MAP2, BNIP3L, C3orf52, CIBAR2, EPN1, TRAK1, SLC44A2, LRG1, MS4A7, RASSF5, SLC8A1, AP5B1, CPSF4L, ARPC2, LANCL1, GNLY, PRAM1, DRGX, HDLBP, RAI1, CLEC7A, UBE2W, TGFBRAP1, SATB1, PCDHGC5, ZNF436, SLC39A10, ITM2C, ZFHX2, B3GNT9, ZSCAN10, ZBTB16, LIPF, LMAN2, CCRL2, CD63, RIMKLB, CHMP4B, NLRC4, SPAG1, SH3TC1, ETS1, SEMA3D, ELANE, NLRC3, SLC22A23, ASTE1, ZNF148, MAP1LC3B2, MYO18A, PPHLN1, ADIPOR2, SETD1B, AGXT, CSF3R, NLK, GSG1, SPRY4, DDIT4, CCND2, SLFN12L, JDP2, AGO2, TESPA1, SLC2A6, SLC27A3, SP6, RAB11FIP3, CSTA, XAB2, SESN3, LIG1, RAD23A, DNAJC12, NISCH, PCSK1, CLASP1, D2HGDH, RASGRP2, HOXA5, MIIP, ZNF778, INPP5D, LY6G5C, PRKCD, VRK2, TARP, ABHD12B, HOXA7, CCN4, DTWD1, MAEL, TRIM27, C16orf78, CD200, TTC7B, SRGAP3, HRH4, CENPW, CYRIB, GRAMD1B, CCDC71L, ANTXR1, ARG1, BACE1, CYSTM1, TNIK, PARVG, IL18BP, SBF1, MAD2L1, RFFL, DTNBP1, MGAT4A, TNNI2, MS4A1, PGAP1, BRD1, CDKAL1, PRDM11, AGRP, EDARADD, PRDM1, PTPN9, GAL3ST2, RPL31, AQP9, GOLT1A, SLC18A2, NTAN1, ZDHHC19, KIF3C, ATG16L2, DYNAP, ALPK1, NIPAL1, ADSS2, IRF8, LTB, FOXN2, KDM2A, HAL, BTBD9, UBE3A, TMEM119, TMEM8B, SERPINE3, TP53BP2, MAPK8IP3, MED21, RARA, LMO2, ATL3, PIWIL2, DRC9, TPRG1, CTIF, TACSTD2, NECTIN4, ADISSP, WDR20, TP53I11, DHCR24, BCL2L15, TCF12, TEKT2, AVIL, LRPAP1, ABTB1, ABR, LGR4, CAMP, NID1, FUT6, HLA-DPB1, PDP2, BRF2, MANF, DISC1, C6orf136, CCR7, BRD2, VCL, GJB2, CD36, SMIM20, DACT1, GTF2IRD1, CTXN3, FLOT1, CHSY1, RPS6KA2, CD28, CYP7B1, EPN3
Column: tp201532x3.xlsx-cord_blood_T_cells_q_0_1-Unnamed_10
Caption: Click here for additional data file

Genes (29): SERTAD3, DENND2B, BLK, TP63, AQP9, GSG1, ITGAE, SGMS2, RABGAP1L, LRMDA, SMIM20, CD2, CXCR5, PLEKHG7, PCSK1, IL1R1, OR4E2, PLEK, CDYL, BFSP1, DNAH5, IL1R2, NR1I2, TRIM34, ZBTB16, CENPP, NLRC4, DAPK1, MARCHF8
Column: tp201532x6.xlsx-common_genes-Unnamed_2; tp201532x6.xlsx-common_genes-Unnamed_12
Caption: Click here for additional data file

Genes (112): CFAP20DC, UXS1, SEL1L, ANKRD44, CDKAL1, ADIPOR2, SF3B1, SLC18A2, NECTIN4, USP36, S1PR4, ADTRP, ETV5, VPS13D, EDARADD, COPS2, RIC8B, KHDRBS3, IL4R, AHCYL1, RAB31, RPTOR, SMIM15, LMO2, ZNF280D, NRXN1, TRIB1, IER5, ZNF200, PPM1B, TMEM204, TFDP1, FAM50B, KIAA0513, MSRB1, SLC39A13, SEC13, IBA57, KCNJ15, FOXN2, S100A8, DAPK1, MAP2, ATXN1, DENND3, NEIL2, NACC2, SHC1, ZNF474, PHLDB2, LPIN1, ITGB1BP1, RGS12, CSF1R, SEMA4B, TANK, MCCC1, CAST, POU2F1, RALGAPA2, CYBRD1, SMYD3, TRPM2, AP2A1, MPO, KDM4B, CAPN13, SERPINB2, MAP10, CYB5D2, PIWIL2, PXK, SPRED2, LRRC32, FAM216B, NLRC3, KLHL3, POLQ, CCNY, HLA-DMB, MS4A6A, IPCEF1, RALBP1, KLF6, FXYD1, ZAP70, RUNX2, MARVELD1, CTSG, ALAS1, ITSN1, NTAN1, MEIS1, RGS10, PRDM1, AGPAT2, FOXB1, SLC9A1, FOXN3, HIRIP3, TP53INP2, TRIM27, HECTD4, RNF130, RAI1, KIF21B, TCP11, FAR2, SOX12, SERTAD3, IL27, TAF1B
Column: tp201532x2.xlsx-cord_blood_T_cells_q_0_05-Unnamed_9
Caption: Click here for additional data file

Genes (124): PRAG1, ADIPOR2, RALGAPA2, MS4A6A, TNFAIP8, LMO2, CYB5D2, TAF1B, FXYD1, ZNF200, TFDP1, SMIM15, UXS1, AHCYL1, IL27, RAI1, FAM216B, SLC39A13, ITSN1, ZNF280D, MARVELD1, DPH5, SEMA4B, IPCEF1, RGS10, AP2A1, SERPINB2, FOXN3, AGPAT2, RGS12, CYBRD1, PXK, HECTD4, SERTAD3, POLQ, SLC18A2, RAB31, IBA57, SLC10A1, SF3B1, USP36, CAPN13, KLHL3, KIF21B, MAP10, TP53INP2, NACC2, CDKAL1, SLC9A1, TANK, LRRC32, SMYD3, ZAP70, MSRB1, VPS13D, CAST, RIC8B, S100A8, ITGB1BP1, KDM4B, ANKRD44, NRXN1, NTAN1, SEC13, CSF1R, CCNY, KLHL5, KLF6, FOXN2, MAP2, SOX12, NEIL2, HIRIP3, ELMO1, PRDM1, MCCC1, DAPK1, RUNX2, TCP11, TRIB1, SPRED2, FAM50B, PIWIL2, COPS2, TRPM2, TRIM27, CD28, DENND3, RALBP1, ETV5, KIAA0513, SNX21, PPM1B, MEIS1, KHDRBS3, ALAS1, ATXN1, AP5Z1, S1PR4, EDARADD, GFOD1, CFAP20DC, ZNF474, POU2F1, SESN3, PHLDB2, FAR2, SEL1L, RPTOR, ADTRP, IL4R, KCNJ15, LPIN1, FOXB1, MPO, RNF130, NECTIN4, NLRC3, TMEM204, SHC1, HLA-DMB, IER5, PIK3CB, CTSG
Column: tp201532x2.xlsx-cord_blood_T_cells_q_0_05-Unnamed_10
Caption: Click here for additional data file

Paper: PMC4462598
